Paper: PMC4482623 (part 14 of 41)
Source: Rummagene, which extracts columns of genes from supplementary tables. Genes are given as human symbols even where the study used another organism, and not in the table's order.

Column: pone.0130743.s008.xls-Top_25-Unnamed_1
Genes (1618): ABL1 ABRAXAS2 ABT1 ABTB1 ACIN1 ACTB ACTL6A ACTL6B ACTN1 ACTN4 ADD1 ADNP ADRM1 AEBP1 AEBP2 AFDN AGAP2 AGO2 AHCTF1 AIFM1 AIMP1 AIMP2 AKAP8 AKT1 AKT3 ALDH3A2 ALX4 ALYREF AMFR ANAPC1 ANAPC10 ANAPC11 ANAPC13 ANAPC2 ANAPC4 ANAPC5 ANAPC7 ANKRA2 ANKRD37 ANKRD6 ANKRD7 ANP32B ANP32E ANXA5 APBB2 APC APEX1 APLP2 APPL1 APRT AQR AR ARHGAP22 ARHGAP35 ARID1A ARID1B ARID3B ARID4B ARL2 ARL4D ARNT ARRB2 ASCL1 ASCL3 ASH1L ASH2L ASXL1 ATF2 ATF3 ATF4 ATF7IP ATM ATP6V0A1 ATR ATRX ATXN2 ATXN3 ATXN7 AURKA AURKB AXIN1 AXIN2 BACH1 BAG1 BAG4 BAHD1 BAP1 BARD1 BARX2 BAX BAZ1A BAZ1B BCAS2 BCL10 BCL11A BCL11B BCL2 BCL3 BCL6 BCLAF1 BCOR BECN1 BEX1 BIN1 BIRC3 BMAL1 BMI1 BOP1 BPTF BRAF BRCA1 BRCA2 BRD7 BRD8 BRMS1 BRPF1 BTBD10 BTK BTRC BUB1 BUB1B BUB3 C1QBP CACYBP CAD CALCOCO1 CALR CAMK1 CAMK2D CAND1 CAND2 CAPN2 CARM1 CASP3 CASP7 CASP8 CASP9 CAVIN1 CBFA2T3 CBL CBLB CBX1 CBX2 CBX4 CBX5 CBX6 CBX7 CBX8 CBY1 CCAR1 CCNA1 CCNA2 CCNB1 CCNC CCND1 CCND2 CCND3 CCNE1 CCNG1 CCNH CCNT1 CCT2 CCT4 CCT5 CD2AP CD2BP2 CDC16 CDC23 CDC27 CDC34 CDC40 CDC5L CDC6 CDC7 CDCA5 CDCA8 CDK4 CDK5 CDK6 CDK9 CDKN1A CDKN1B CDT1 CDX1 CDX2 CDX4 CEBPA CEBPB CEBPZ CENPF CENPV CEP152 CEP290 CEP43 CEP97 CERS2 CERS5 CFL1 CHAF1A CHCHD3 CHD1 CHD3 CHD4 CHD5 CHD7 CHD8 CHEK1 CHEK2 CHRAC1 CHUK CIITA CITED2 CITED4 CLK3 CLOCK CLP1 CLU CNBP CNOT3 CNOT8 CNOT9 COIL COPS2 COPS3 COPS4 COPS5 COPS6 COPS7A COPS7B COPS8 COTL1 CPNE1 CPSF1 CPSF2 CPSF6 CREB1 CREB3L1 CREB3L2 CREB3L4 CREBBP CRNKL1 CRX CRY1 CRY2 CRYAB CSDC2 CSE1L CSNK1A1 CSNK1D CSNK1E CSNK2A1 CSNK2A2 CSNK2B CSRP1 CTBP1 CTBP2 CTCF CTNNB1 CTNNBIP1 CTNND1 CTR9 CUL3 CUL4B CUL5 CWC15 CXXC1 CXXC5 DAB2 DAP3 DAXX DAZAP2 DBP DCAF1 DDB1 DDIT3 DDX1 DDX17 DDX18 DDX19A DDX20 DDX21 DDX24 DDX27 DDX3X DDX3Y DDX4 DDX41 DDX42 DDX47 DDX5 DDX51 DDX56 DGKZ DHX15 DHX36 DHX9 DIDO1 DIMT1 DKC1 DLG1 DLX1 DLX2 DLX5 DMAP1 DMD DMRT2 DMRTC2 DNAJA2 DNAJA3 DNAJB1 DNAJB11 DNAJB6 DNAJC1 DNM2 DNMT1 DNMT3A DNMT3B DNMT3L DPF2 DPY30 DRG1 DSN1 DTL DUSP1 DUSP2 DUSP22 DUSP3 DUT DVL2 DYNLL1 E2F1 E2F2 E2F3 E2F4 E2F5 E2F6 E4F1 EAF2 EBF1 EBF3 EBF4 EBNA1BP2 ECSIT EDC4 EED EEF1A1 EEF1A2 EEF1D EFTUD2 EGFR EGLN3 EGR1 EGR2 EHMT1 EHMT2 EID1 EIF2S1 EIF3A EIF3E EIF3G EIF3K EIF3L EIF4EBP1 EIF4ENIF1 EIF5A EIF6 ELAVL1 ELF1 ELK1 ELL ELOA ELOB ELOC EMD EMX1 EMX2 EP300 EP400 EPAS1 EPC1 EPM2A EPS15L1 ERBB2 ERCC3 ERCC8 ERG ESR1 ESR2 ESRRA ESRRB ESRRG ETS1 ETS2 ETV3 ETV4 ETV6 EWSR1 EYA1 EYA3 EZH1 EZH2 FABP1 FANCA FANCD2 FANCG FANCI FAS FBL FBXL3 FBXO3 FBXO32 FBXO5 FBXW11 FBXW7 FEM1B FEN1 FGF2 FGFR2 FHL1 FHL2 FIZ1 FLNA FLT1 FLT3 FMN1 FMR1 FOS FOSB FOXA1 FOXH1 FOXN2 FOXO1 FOXO3 FOXP1 FOXP3 FOXP4 FOXQ1 FRG1 FTSJ3 FUS FXR1 FYB1 FYN FZR1 G3BP1 GADD45A GADD45B GATA1 GATA2 GATA3 GATA4 GATA5 GATA6 GATAD2A GATAD2B GBP2 GFI1 GFI1B GHR GINS1 GINS4 GLI1 GLI2 GLI3 GLIS2 GMEB1 GMEB2 GMNN GNAI1 GNAI2 GNAQ GNL3 GNL3L GPBP1 GPS1 GPS2 GRAP2 GRB2 GRHL2 GRM1 GSC GSK3B GTF2A1 GTF2A1L GTF2B GTF2E1 GTF2E2 GTF2H1 GTF2H2 GTF2I GTF3C1 GTF3C2 GTF3C5 GTF3C6 GTPBP4 H1-1 H1-2 H1-4 H1-5 H2AC20 H2AC21 H2AC25 H2AX H2BC21 H3-3A HADHA HAND1 HAND2 HAUS2 HAUS7 HCFC1 HCK HCLS1 HDAC1 HDAC10 HDAC2 HDAC3 HDAC5 HDAC6 HDAC7 HDAC9 HDGF HDLBP HELLS HELT HELZ HERC2 HES1 HES5 HES6 HESX1 HEY2 HHEX HIC1 HIF1A HIPK1 HIPK2 HIRA HLF HLTF HMGA2 HMGB2 HNF1A HNF1B HNF4A HNF4G HNRNPA0 HNRNPA1 HNRNPA2B1 HNRNPAB HNRNPC HNRNPD HNRNPF HNRNPH1 HNRNPH2 HNRNPK HNRNPL HNRNPLL HNRNPM HNRNPU HNRNPUL1 HNRNPUL2 HOPX HOXA1 HOXA10 HOXA11 HOXA13 HOXA2 HOXA6 HOXA9 HOXB1 HOXB13 HOXB8 HOXC12 HOXC4 HOXC5 HOXC8 HOXD10 HOXD12 HOXD13 HOXD3 HOXD4 HOXD9 HP1BP3 HR HSF1 HSPA1B HSPA2 HSPA4 HSPA5 HSPA8 HSPA9 HSPB1 HSPH1 HTT HUWE1 IARS1 ID1 ID2 ID3 IFRD1 IGF2BP1 IGF2BP3 IGHMBP2 IK IKBKB IKBKG IKZF1 IKZF2 IKZF3 IKZF4 ILF2 ILF3 IMP4 IMPDH2 INCENP ING2 INSR INTS1 INTS3 INVS IPO9 IQGAP1 IRAK1 IRF1 IRF4 IRF5 IRF7 IRF8 IRF9 IRS1 ISG20L2 ISL1 ISL2 ITCH ITPR1 IVNS1ABP JADE1 JAK1 JAK2 JARID2 JDP2 JMJD1C JUN JUNB KAT2A KAT2B KAT5 KAT6A KAT8 KDM2B KDM6A KEAP1 KHDRBS1 KIF20B KIF23 KIF4A KIFAP3 KIT KLF10 KLF11 KLF13 KLF4 KLF5 KLF6 KMT2A KMT2C KMT5B KMT5C KNL1 KPNA1 KPNA3 KPNA4 KPNA6 KPNB1 KRT14 KRT8 L3MBTL2 LAS1L LBR LDB1 LDB2 LEF1 LEMD3 LEO1 LGALS1 LGALS3 LHX1 LHX2 LHX4 LHX5 LHX9 LIG3 LIN54 LMNA LMNB1 LMO1 LMO2 LMO4 LMX1A LMX1B LPXN LRP1 LRPPRC LRRC59 LUC7L LUC7L2 LUC7L3 LYAR LYN MAD1L1 MAD2L1 MAD2L1BP MAD2L2 MAEL MAF MAFA MAFB MAFF MAFG MAFK MAK16 MALT1 MAML1 MAP2K1 MAP2K2 MAP2K4 MAP2K6 MAP2K7 MAP3K2 MAP3K7 MAPK1 MAPK10 MAPK14 MAPK3 MAPK6 MAPK8 MAPK8IP1 MAPK9 MAPKAPK2 MAPT MARCKS MARK2 MATR3 MAX MBD2 MBD3 MBIP MBP MBTD1 MC4R MCL1 MCM10 MCM2 MCM3 MCM4 MCM5 MCM6 MCM7 MDC1 MDFI MDH2 MDM2 MDM4 MECP2 MECR MED1 MED14 MED15 MED16 MED17 MED19 MED21 MED23 MED24 MED31 MED4 MED6 MED7 MEF2A MEF2C MEIG1 MEIS1 MEIS2 MEIS3 MEN1 MEOX1 MEOX2 MGA MGST3 MIS12 MITF MIXL1 MKI67 MLLT10 MLLT3 MLXIPL MMS19 MNT MORC3 MORF4L1 MRE11 MRFAP1 MRTFA MRTO4 MSH2 MSH6 MSL1 MSX1 MSX2 MTA1 MTA2 MTDH MTF1 MTF2 MUC1 MUTYH MXD1 MXD4 MXI1 MYB MYBBP1A MYBL2 MYC MYCBP2 MYCN MYH9 MYO6 MYOCD MYOD1 MYOG MYSM1 NAB2 NACA NACC1 NANOG NAP1L1 NAP1L2 NBN NCAPD2 NCK1 NCOA1 NCOA2 NCOA3 NCOA5 NCOA6 NCOR1 NCOR2 NDC80 NDN NDUFA13 NEDD4 NEDD4L NEK2 NEK9 NELFCD NEUROD1 NEUROG1 NEUROG2 NF1 NF2 NFATC1 NFATC2IP NFE2 NFE2L2 NFKB1 NFKB2 NFKBIA NFKBIB NFKBIZ NFYA NGFR NGLY1 NHLRC1 NIFK NIPBL NKRF NKX2-1 NKX2-2 NKX2-5 NKX3-2 NKX6-2 NME1 NOC4L NOL10 NOL6 NONO NOP14 NOP2 NOP58 NOS2 NOTCH1 NOTCH4 NPLOC4 NPM1 NPM3 NR0B1 NR0B2 NR1D1 NR1D2 NR1H3 NR1H4 NR1I2 NR1I3 NR2E3 NR2F6 NR3C1 NR3C2 NR4A1 NR4A3 NR5A1 NR5A2 NR6A1 NRF1 NRIP1 NRIP2 NSD1 NSD2 NSL1 NSUN2 NUB1 NUCLEOLIN NUDC NUF2 NUMA1 NUMB NUP107 NUP133 NUP153 NUP155 NUP160 NUP188 NUP214 NUP37 NUP43 NUP50 NUP62 NUP85 NUP88 NUP93 NUP98 NUPR1 NUSAP1 NVL NXF1 NXF2 NXT1 NXT2 OAS3 OASL OGT OLA1 OLIG1 OLIG2 OMP OTX2 PABPC1 PABPC4 PAF1 PAFAH1B1 PAK1 PAK2 PARD6A PARK7 PARP1 PARP2 PATZ1 PAWR PAX3 PAX5 PAX6 PAX7 PAX8 PAX9 PBRM1 PBX1 PBX2 PBX3 PBX4 PCBD1 PCBD2 PCBP1 PCBP2 PCGF1 PCGF2 PCGF5 PCGF6 PCM1 PCNA PDC PDCD6 PDGFRB PDS5A PDS5B PDX1 PELP1 PER1 PER3 PFN1 PGAM2 PGR PHB2 PHC1 PHC2 PHF1 PHF10 PHF12 PHF2 PHF20 PHF5A PIAS1 PIAS2 PIAS3 PIAS4 PID1 PIK3C2A PIK3CB PIK3R1 PIN1 PITX1 PITX2 PKM PKNOX1 PKNOX2 PLA2G4A PLAGL2 PLCB1 PLCB3 PLCG1 PLEKHO1 PLK1 PLK4 PLRG1 PML PNO1 POGZ POLD1 POLD3 POLE POLE3 POLH POLI POLK POLR1A POLR1B POLR1E POLR2A POLR2B POLR2C POLR2D POLR2E POLR2G POLR2H POLR2I POLR3F POU1F1 POU2F1 POU3F3 POU4F1 POU4F2 POU5F1 POU6F1 PPARA PPARD PPARG PPARGC1A PPARGC1B PPIE PPIG PPIL1 PPIL2 PPP1CA PPP1CB PPP1CC PPP1R10 PPP1R7 PPP1R9B PPP2CA PPP2CB PPP2R5A PPP3CA PPP5C PRC1 PRDM16 PRDX1 PRDX5 PRKAA1 PRKACA PRKACB PRKAG1 PRKCA PRKCB PRKCD PRKCZ PRKDC PRMT1 PRMT2 PRMT5 PRMT6 PRNP PROP1 PROX1 PRP4K PRPF19 PRPF31 PRPF6 PRPF8 PRRX1 PRUNE1 PSMA2 PSMB4 PSMB5 PSMC1 PSMC2 PSMC3 PSMC4 PSMC5 PSMC6 PSMD10 PSME3 PSPC1 PTBP1 PTBP3 PTEN PTGES3 PTK2 PTK2B PTPN11 PTPN6 PURA PWP1 PWP2 PYGO1 RAB3GAP1 RAC2 RACGAP1 RACK1 RAD18 RAD21 RAD23B RAD50 RAD51 RAE1 RAF1 RAG1 RAI14 RAN RANBP2 RANGAP1 RARA RARB RARG RARS1 RASSF1 RAVER1 RB1 RBAK RBBP4 RBBP7 RBBP8 RBL1 RBL2 RBM14 RBM17 RBM19 RBM28 RBM3 RBM39 RBM5 RBM8A RBMX RCOR1 RCOR2 RCOR3 RECQL4 REL RELA RELB REST REV1 RFC1 RFC4 RFC5 RFX4 RFXANK RGS3 RGS7BP RHEB RHOA RIF1 RING1 RMI1 RNF10 RNF11 RNF111 RNF14 RNF2 RNF7 ROCK2 RORB RORC RPA1 RPA2 RPA3 RPL10 RPL23 RPL3 RPL4 RPL5 RPL6 RPL9 RPLP0 RPN2 RPS10 RPS14 RPS24 RPS25 RPS27 RPS3 RPS3A RPS6KA3 RPS6KA5 RPS6KB1 RPS7 RPS9 RPSA RRM2 RRN3 RRP12 RRP1B RRP9 RSBN1 RSL1D1 RSRC1 RTN4 RUNX1 RUNX1T1 RUNX2 RUVBL1 RUVBL2 RXRA RXRB RXRG RYBP RYK SAE1 SALL1 SALL3 SALL4 SAP130 SAP30 SAP30BP SART1 SATB2 SCAND1 SCMH1 SEC13 SEH1L SENP2 SENP3 SENP6 SERBP1 SERTAD1 SERTAD2 SET SETDB1 SETX SF1 SF3A1 SF3A2 SF3A3 SF3B1 SF3B2 SF3B3 SF3B4 SFN SFPQ SGF29 SGO1 SGO2 SH2B1 SHC1 SHH SHOC2 SHPRH SIAH2 SIN3A SIN3B SIRT1 SIX1 SIX3 SIX6 SKI SKIC8 SKIL SKP2 SLC25A22 SLC2A1 SLF1 SLTM SMAD1 SMAD2 SMAD3 SMAD4 SMAD5 SMAD6 SMAD7 SMAD9 SMARCA1 SMARCA2 SMARCA4 SMARCAD1 SMARCB1 SMARCC1 SMARCC2 SMARCD1 SMARCD3 SMARCE1 SMC1A SMC1B SMC2 SMC3 SMC4 SMC6 SMCHD1 SMN1 SMURF1 SMYD1 SMYD2 SNAI1 SNAP23 SNAP29 SNAPC4 SNAPC5 SNCA SND1 SNRNP200 SNRNP40 SNRNP70 SNRPB SNRPC SNRPD1 SNRPD2 SNRPD3 SNRPF SNRPG SNW1 SOCS1 SOCS7 SOD1 SORBS1 SORBS3 SOX10 SOX15 SOX2 SOX6 SOX8 SOX9 SP1 SP2 SP3 SP7 SPAG16 SPAG5 SPC24 SPC25 SPDEF SPI1 SPOP SQSTM1 SRC SREBF1 SREBF2 SRF SRP19 SRP68 SRP72 SRRM1 SRRM2 SRY SS18L1 SSB SSBP2 SSBP3 SSRP1 STAG1 STAG2 STAM2 STAT1 STAT2 STAT3 STAT5A STAT5B STIP1 STK38 STK4 STRAP STUB1 SUB1 SUDS3 SUFU SUGT1 SUMO1 SUMO2 SUMO3 SUPT16H SUPT4H1 SUPT5H SUPT6H SUV39H1 SUV39H2 SUZ12 SVIL SYCE2 SYCP1 SYF2 SYMPK SYN1 SYNCRIP SYVN1 TAF1 TAF10 TAF13 TAF15 TAF1A TAF1B TAF1C TAF5 TAF6 TAF9 TAL1 TARDBP TBL1X TBL1XR1 TBL3 TBP TBPL1 TBX1 TBX21 TBX5 TBX6 TCEA1 TCERG1 TCF12 TCF21 TCF3 TCF4 TCF7L1 TCF7L2 TCP1 TDG TEAD1 TEAD2 TEAD3 TEF TELO2 TENT2 TERF2 TET1 TET2 TEX10 TFAM TFDP1 TFDP2 TFIP11 TGFB1 TGFB1I1 TGIF1 THOC5 THRA THRAP3 THRB TIAL1 TIMELESS TIMM50 TIPIN TLE1 TLE4 TLE5 TLX1 TLX3 TMF1 TMPO TMSB4X TNFAIP3 TNFRSF1A TNK2 TNPO1 TOLLIP TOP1 TOP2A TOP2B TOP3A TOPBP1 TOR1AIP1 TOX3 TOX4 TP53 TP53BP1 TPPP TPR TPT1 TPX2 TRAF4 TRAF6 TRIM24 TRIM25 TRIM27 TRIM28 TRIM33 TRIM35 TRIM63 TRIM66 TRIM69 TRIP12 TRIP4 TRIP6 TRPS1 TRRAP TSC22D3 TSEN15 TSG101 TSR1 TTF1 TTN TUBB TUBG1 TUBGCP2 TWIST1 TXN TXNIP UBA2 UBC UBE2C UBE2E1 UBE2I UBE2N UBE3A UBE4B UBP1 UBQLN1 UBR5 UBTF UCHL1 UFD1 UHMK1 UHRF1 UIMC1 UPF1 USF1 USP16 USP2 USP7 USP8 UTF1 UXT VAX2 VCP VDR VEZF1 VHL VSX2 WAPL WDR12 WDR18 WDR3 WDR33 WDR5 WDR82 WDTC1 WEE1 WIZ WWOX WWP1 WWP2 WWTR1 XAB2 XIAP XPO1 XPO4 XRCC1 XRCC5 XRCC6 XRN2 YAF2 YAP1 YBX1 YBX2 YEATS4 YWHAB YWHAZ YY1 ZBTB11 ZBTB16 ZBTB17 ZBTB2 ZBTB24 ZBTB3 ZBTB33 ZBTB43 ZBTB9 ZC3H15 ZC3HAV1 ZCCHC8 ZEB1 ZEB2 ZFP42 ZFP64 ZFP82 ZFPM1 ZFR ZIC2 ZMYM2 ZNF106 ZNF219 ZNF292 ZWINT ZZZ3

Column: pone.0130743.s008.xls-Top_25-Unnamed_2
Genes (1619): AATF ABCF1 ABCG5 ABR ABRAXAS2 ACIN1 ACLY ACTA1 ACTA2 ACTC1 ACTL6A ACTL6B ACTN1 ACTN2 ACTR10 ACTR1A ACTR1B ADAR ADCY3 ADD1 ADD3 ADNP ADRB3 ADRM1 AEBP2 AFDN AGAP2 AGO2 AGPAT5 AHCTF1 AHI1 AHR AIMP1 AIMP2 AJAP1 AKAP8 ALDOA ALX4 ALYREF AMFR ANAPC7 ANKRD17 ANKRD37 ANLN ANP32B ANP32E ANXA1 ANXA2 ANXA5 ANXA7 AP1B1 AP2B1 AP2M1 APC APEX1 APLF APLP2 APOE APP APPL1 APRT AQP1 AQR AR ARC ARFGAP2 ARFGEF2 ARHGAP1 ARHGAP35 ARID1A ARID1B ARID3B ARID5B ARL2 ARVCF ASCC3 ASF1A ASH2L ATAD2 ATAD5 ATF2 ATF3 ATF4 ATM ATP1A1 ATP1A3 ATP5F1C ATP5MK ATP5PB ATP6V1A ATP6V1B2 ATR ATRX ATXN2 ATXN2L ATXN3 AURKA AURKB AXIN1 AXIN2 B4GALT1 BACE1 BAX BAZ1A BAZ1B BCAP31 BCL10 BCL11B BCL3 BCLAF1 BCOR BCR BECN1 BIRC3 BLNK BMAL1 BMI1 BMP1 BMP2K BMPR1A BNC2 BOP1 BPTF BRAF BRCA1 BRCA2 BRD3 BRD4 BRD7 BRD8 BRMS1 BRWD1 BTK BTRC BUB1B BUB3 BYSL CABIN1 CACNA1C CACYBP CAD CALD1 CALR CAMK1 CAMK2A CAND1 CAND2 CAPN2 CAPZA1 CAPZA2 CAPZB CARM1 CASK CASP12 CASP8 CAV1 CAV3 CBL CBLB CBR1 CBX1 CBX2 CBX4 CBX5 CBX6 CBX7 CBX8 CC2D2A CCAR1 CCIN CCNB1 CCNC CCND1 CCND3 CCNE1 CCNG1 CCT2 CCT4 CCT5 CCT7 CD19 CD2AP CD2BP2 CD3E CD40 CDC5L CDCA5 CDCA7L CDH1 CDH15 CDH2 CDH23 CDH4 CDK6 CDK9 CDKL5 CDKN1B CDX2 CEBPA CEBPB CEBPZ CELSR1 CENPQ CENPV CEP290 CERS2 CFL1 CFTR CHCHD3 CHD1 CHD1L CHD3 CHD4 CHD5 CHD7 CHD8 CHEK2 CHMP1A CHRM1 CIAO1 CIITA CISH CITED4 CLCNKB CLIC1 CLK3 CLOCK CLP1 CLSTN1 CLTC CMAS CNGB1 CNOT3 CNP CNTN3 CNTRL COIL COPG1 COPS2 COPS3 COPS5 COPS8 COTL1 COX5A COX5B COX6A1 COX6B1 COX6C COX7A2 CPNE1 CPSF1 CPSF2 CPSF3 CPSF6 CREB1 CREB3L4 CREBBP CRK CRNKL1 CRY1 CRY2 CRYAB CSE1L CSF1R CSK CSNK1A1 CSNK1D CSNK1E CSNK2A1 CSNK2A2 CSNK2B CSRP1 CSRP2 CTBP1 CTBP2 CTCF CTNNA1 CTNND1 CTR9 CTTN CUL3 CUL4B CUL7 CXADR CXXC5 CYC1 DAB1 DAP3 DBN1 DBNL DCAF1 DCTN1 DCTN2 DDB1 DDX1 DDX17 DDX18 DDX19A DDX20 DDX21 DDX24 DDX27 DDX39A DDX3X DDX4 DDX41 DDX42 DDX47 DDX5 DDX50 DDX51 DDX52 DDX54 DDX56 DERL1 DFFB DGKZ DHX15 DHX33 DHX36 DHX9 DIDO1 DIMT1 DIS3 DKC1 DKK1 DLG1 DLG2 DLG3 DLG4 DLGAP1 DLL1 DMAP1 DMRT2 DNAJB6 DNAJC1 DNAJC10 DNAJC2 DNM1 DNM2 DNMT1 DNMT3A DNMT3B DNMT3L DNTTIP1 DNTTIP2 DOC2B DOK3 DPF2 DPY30 DSP DUSP1 DUSP3 DVL1 DVL2 DYNC1H1 DYNLL1 E2F1 E2F6 EBNA1BP2 EED EEF1A1 EEF1A2 EEF1D EFTUD2 EGR2 EHMT1 EHMT2 EID1 EIF2S1 EIF3A EIF3E EIF3G EIF3K EIF3L EIF4A3 EIF4EBP1 EIF5A EIF6 ELAVL1 ELF1 ELF4 ELOC ELP1 EMD EMG1 EML3 ENPP1 ENPP2 ENY2 EP300 EP400 EPB41 EPC1 EPC2 EPN1 EPOR EPS15 EPS15L1 EPS8 ERBB2 ERCC3 ERCC8 ERG ERMN ERP29 ESRRA ESRRB ESRRG ETS1 ETS2 ETV3 EWSR1 EXOC4 EXOSC10 EXOSC4 EXOSC5 EXOSC6 EXOSC7 EYA1 EZH1 EZH2 EZR FAF1 FANCD2 FANCI FBL FBXO11 FBXO2 FBXO32 FCF1 FCHO2 FEN1 FERMT2 FGD5 FGR FHOD1 FIZ1 FKBP7 FLII FLNA FLNB FLNC FLT1 FLT3 FMR1 FOLH1 FOS FOSB FOXO3 FOXP1 FOXP3 FOXP4 FRAS1 FRG1 FRZB FTO FTSJ3 FUBP3 FUS FXR1 FYB1 FYN GAB2 GABBR2 GATA1 GATA3 GATA4 GATA6 GATAD2A GATAD2B GBP2 GCH1 GEMIN7 GET3 GFAP GFI1B GGA1 GHR GLI1 GLI2 GLI3 GLUL GNAI2 GNB1 GNL2 GNL3 GNL3L GOLPH3 GPR63 GPS1 GPX4 GRB2 GRHL2 GRIA2 GRIN1 GRIN2A GRIN2B GRIN2C GRIN2D GRM1 GRM5 GSC GSK3B GSN GSTP1 GTF2B GTF2E1 GTF2I GTF3C1 GTF3C2 GTF3C5 GTPBP4 H1-2 H1-4 H2AC20 H2AC21 H2AC25 H2AX H2BC14 H3-3A HADHA HCFC1 HCK HCLS1 HDAC1 HDAC2 HDAC3 HDAC5 HDAC7 HDAC9 HDGF HDLBP HEATR1 HELLS HELZ HERC2 HERPUD1 HIF1A HIP1 HIRA HK1 HMG20A HMG20B HMGB2 HNF1B HNRNPA0 HNRNPA1 HNRNPA2B1 HNRNPAB HNRNPC HNRNPD HNRNPF HNRNPH2 HNRNPK HNRNPL HNRNPLL HNRNPM HNRNPU HNRNPUL1 HNRNPUL2 HOMER2 HOMER3 HOOK2 HOXA2 HP1BP3 HRNR HSD17B12 HSP90B1 HSPA4 HSPA5 HSPA8 HSPA9 HSPB1 HSPH1 HTT HUWE1 HYOU1 IARS1 ID2 IDH3G IFRD1 IFT122 IGF2BP1 IGF2BP2 IGF2BP3 IGHMBP2 IK IKZF1 IKZF3 IKZF4 IL6ST ILF2 ILF3 IMMT IMP3 IMP4 IMPA1 IMPDH2 INA INO80 INO80E INPP5E INTS1 INTS10 INTS3 INTS4 INTS6 INTS7 INTS8 INVS IPO4 IPO5 IPO7 IPO9 IQCB1 IQGAP1 IRAK1 IRF5 IRF7 IRF8 IRS1 IRS2 ISG20L2 ITM2C ITPR1 ITSN1 JADE1 JAK2 JARID2 JDP2 JMJD1C JUN JUNB JUP KAT2A KAT2B KAT5 KAT8 KCNA4 KCND2 KDM2B KDM6A KDR KHDRBS1 KIF18B KIF20B KIF4A KIF5B KIT KLF10 KLF13 KLF2 KLF4 KLF5 KLF6 KLHL17 KLHL4 KMT2B KMT2C KPNA1 KPNA3 KPNA4 KPNA6 KPNB1 KRR1 KRT1 KRT10 KRT13 KRT14 KRT15 KRT16 KRT17 KRT18 KRT2 KRT20 KRT33B KRT35 KRT4 KRT5 KRT6A KRT6B KRT7 KRT73 KRT76 KRT77 KRT78 KRT79 KRT82 KRT86 KRT9 L3MBTL2 LACTB LAS1L LASP1 LAT LBR LCK LDB1 LEF1 LEO1 LGALS1 LIG1 LIG3 LIMA1 LIN54 LIN7C LMNA LMNB1 LPXN LRP1 LRP5 LRP6 LRPPRC LRRC59 LRRTM4 LUC7L LUC7L2 LUC7L3 LYAR MAD1L1 MAD2L1 MAD2L2 MAGOH MAK16 MAN1A2 MAP2K1 MAP2K2 MAP2K7 MAP3K2 MAPK1 MAPK14 MAPK3 MAPKAPK2 MAPT MARK2 MATR3 MAX MBD2 MBD3 MBNL1 MBP MBTD1 MC4R MCL1 MCM10 MCM2 MCM3 MCM4 MCM5 MCM6 MCM7 MDC1 MDM4 MDN1 MECP2 MED1 MED14 MED15 MED16 MED17 MED19 MED23 MED24 MED4 MEN1 MGA MIB1 MIS12 MITF MKI67 MKS1 MLLT1 MLLT10 MLLT3 MLXIPL MNT MORC3 MORF4L1 MPHOSPH10 MRE11 MRTO4 MSH2 MSH3 MSH6 MSL1 MSX2 MTA2 MTCH2 MTDH MTF2 MTREX MUC1 MVP MYB MYBBP1A MYBPC2 MYC MYCBP2 MYCN MYH10 MYH9 MYL12B MYO15A MYO1C MYO5A MYOD1 MYOG MYRIP MYSM1 NACA NACC1 NANOG NAP1L1 NAT10 NBR1 NCAPD2 NCAPD3 NCAPG2 NCAPH2 NCOA1 NCOA2 NCOA3 NCOA5 NCOA6 NCOR1 NCOR2 NCSTN NDC1 NDC80 NDEL1 NDUFA10 NDUFA11 NDUFA12 NDUFA13 NDUFA2 NDUFA5 NDUFA6 NDUFA8 NDUFA9 NDUFB10 NDUFB11 NDUFB3 NDUFB4 NDUFB5 NDUFB6 NDUFB7 NDUFB9 NDUFC2 NDUFS1 NDUFS2 NDUFS3 NDUFS4 NDUFS5 NDUFS7 NDUFS8 NDUFV1 NDUFV2 NEDD4 NEFL NEFM NEIL2 NEK8 NEK9 NEO1 NF2 NFATC1 NFATC2 NFE2 NFKB2 NFRKB NFYC NGFR NGLY1 NHP2 NIBAN1 NIFK NIPBL NKRF NKX2-5 NKX3-2 NME1 NOC3L NOC4L NOL10 NOL11 NOL12 NOL6 NOM1 NONO NOP10 NOP14 NOP2 NOP53 NOP58 NOS1 NOS2 NOSIP NOTCH1 NOTCH4 NOXA1 NPHP1 NPHP4 NPHS1 NPLOC4 NPM1 NPM2 NPM3 NR0B1 NR0B2 NR1H3 NR1H4 NR3C2 NR5A1 NRCAM NRIP1 NRM NSD1 NSD2 NSD3 NSF NSUN2 NTRK2 NUB1 NUCLEOLIN NUFIP2 NUMA1 NUMB NUP107 NUP133 NUP155 NUP160 NUP188 NUP214 NUP62 NUP85 NUP88 NUP93 NUP98 NUSAP1 NVL NXF1 NXN OAS3 OASL OGT OLA1 OTX2 PABPC1 PABPC4 PACSIN1 PAF1 PAK2 PALLD PARK7 PARP1 PARP2 PATJ PATZ1 PAX3 PAX6 PAX7 PAXIP1 PBRM1 PCBP1 PCBP2 PCDH15 PCGF1 PCGF2 PCGF3 PCGF5 PCGF6 PCM1 PCNA PDC PDCD11 PDCD4 PDE4D PDGFRA PDGFRB PDIA2 PDIA4 PDLIM1 PDS5A PDS5B PDX1 PEG3 PELI1 PELP1 PER1 PES1 PEX1 PGAM1 PGAM2 PHC1 PHC2 PHF12 PHF20 PHF21A PHF5A PIAS1 PICALM PIK3AP1 PIK3C2A PIK3CG PIK3R1 PIN1 PIP4K2C PKD2 PKM PKNOX1 PLCB1 PLCB2 PLCG1 PLK1 PLRG1 PML PNN PNO1 POGZ POLD1 POLI POLK POLR1A POLR2A POLR2B POLR2H POU5F1 PPAN PPHLN1 PPIE PPIG PPIL2 PPP1CA PPP1CB PPP1CC PPP1R10 PPP1R7 PPP1R9B PPP2CA PPP2CB PPP2R5A PPP2R5C PRC1 PRDX1 PRDX2 PRDX6 PRKAA1 PRKACA PRKACB PRKAG1 PRKAR1B PRKAR2B PRKCA PRKCB PRKDC PRMT1 PRMT5 PRNP PRP4K PRPF19 PRPF6 PRPF8 PRUNE1 PSIP1 PSMA1 PSMA2 PSMA5 PSMA6 PSMA7 PSMB2 PSMB3 PSMB4 PSMB5 PSMB6 PSMC1 PSMC2 PSMC3 PSMC4 PSME3 PSMG2 PSPC1 PTBP1 PTBP2 PTBP3 PTEN PTGES3 PTGS2 PTK2 PTK2B PTPN13 PTPN14 PTPRF PUF60 PWP2 PXN RAB3GAP1 RAB8A RAC2 RACK1 RAD21 RAD23B RAD50 RAD51 RAF1 RAG1 RAI14 RALA RALGPS1 RAN RANBP1 RANBP2 RANGAP1 RAP1A RAPGEF2 RARA RARS1 RASA1 RASGRP1 RB1 RBBP4 RBBP7 RBL2 RBM14 RBM15 RBM17 RBM19 RBM28 RBM34 RBM39 RBM5 RBM8A RBMX RBMXL2 RCC2 RCL1 RCOR1 RCOR2 REL RELA RELB REST REV1 REXO2 REXO4 RFC1 RFC2 RFC4 RFC5 RFX1 RGS9 RHEB RHO RHOA RHOC RIF1 RIN1 RING1 RNF10 RNF111 RNF14 RNF2 RNPC3 ROBO2 RORC RPA1 RPA3 RPGRIP1L RPL10 RPL10A RPL14 RPL15 RPL17 RPL18 RPL18A RPL19 RPL21 RPL22 RPL23 RPL23A RPL24 RPL27A RPL29 RPL3 RPL31 RPL32 RPL35 RPL36A RPL37A RPL4 RPL5 RPL6 RPL8 RPL9 RPLP0 RPLP1 RPLP2 RPN2 RPS10 RPS11 RPS14 RPS15 RPS15A RPS17 RPS19BP1 RPS20 RPS23 RPS24 RPS25 RPS27 RPS3 RPS5 RPS6 RPS6KA1 RPS6KA3 RPS6KA4 RPS6KA5 RPS9 RPSA RRBP1 RRM2 RRP12 RRP15 RRP1B RRP9 RRS1 RSBN1 RSL1D1 RTKN2 RTN4 RUNX1 RUNX2 RUVBL1 RUVBL2 RXRA RXRB RYBP RYK S1PR1 SAC3D1 SAE1 SALL1 SALL3 SALL4 SAMM50 SAP130 SAP30BP SART1 SASH3 SATB2 SCMH1 SDF2L1 SEC13 SEC61A1 SEMA4F SENP2 SENP3 SERBP1 SERTAD1 SETDB1 SETX SF1 SF3A1 SF3A2 SF3A3 SF3B1 SF3B3 SFPQ SFRP1 SFRP2 SFRP4 SFRP5 SGF29 SGO2 SGPL1 SH2B2 SH3BP4 SH3KBP1 SHANK1 SHANK2 SHANK3 SHC1 SHOC2 SHPRH SIAH2 SIN3A SIN3B SIRT1 SIRT6 SIRT7 SIX1 SKI SKIL SLA2 SLC1A3 SLC25A1 SLC25A10 SLC25A11 SLC25A12 SLC25A13 SLC25A22 SLC25A3 SLC2A1 SLMAP SLTM SLU7 SMAD1 SMAD2 SMAD3 SMAD4 SMARCA1 SMARCA2 SMARCA4 SMARCAD1 SMARCB1 SMARCC1 SMARCC2 SMARCD1 SMARCD3 SMARCE1 SMC1A SMC2 SMC3 SMC4 SMC5 SMCHD1 SMN1 SMTN SMU1 SMURF1 SMYD1 SNCA SNCAIP SND1 SNRNP70 SNRPA SNRPD1 SNRPD2 SNRPD3 SNRPF SNRPG SNW1 SNX6 SOCS1 SON SORBS1 SOS1 SOX10 SOX15 SOX2 SP1 SP110 SP2 SP3 SPI1 SPRY2 SQSTM1 SRC SRP19 SRP68 SRP72 SRRM1 SRRM2 SRRT SRY SS18L1 SSB SSBP3 SSRP1 STAG1 STAG2 STAM2 STAP2 STAT1 STAT3 STAT5A STK38 STK4 STON2 STRAP STRBP STUB1 STX6 STXBP1 SUB1 SUDS3 SUFU SUMO1 SUMO2 SUPT16H SUPT5H SUPT6H SUZ12 SVIL SYK SYMPK SYNCRIP SYTL3 SYVN1 TAF1 TAF15 TAF6L TAF9 TAL1 TARDBP TAX1BP3 TBL1X TBL1XR1 TBL3 TBP TBX21 TBX3 TBX5 TBX6 TCERG1 TCF12 TCF21 TCF3 TCF4 TCOF1 TCP1 TCTN1 TDRD3 TEK TENT2 TERT TET1 TET2 TEX10 TFAM TFDP1 TFIP11 TGFBR1 THOC3 THOC5 THOC6 THRA THRAP3 THRB TIAL1 TIE1 TIMM50 TJP2 TLE1 TLL1 TLX3 TMF1 TMPO TNFAIP3 TNFRSF11A TNPO1 TNPO3 TOMM22 TOMM40 TOP1 TOP2A TOPBP1 TOX2 TOX4 TP53 TPM3 TPPP TPR TPT1 TPX2 TRAF2 TRAF4 TRAF6 TRERF1 TRIM24 TRIM25 TRIM27 TRIM28 TRIM33 TRIM35 TRIM63 TRIM69 TRIP12 TRRAP TSEN15 TSG101 TSR1 TTF2 TTYH2 TUBA1A TUBA1B TUBA4A TUBB TUBB2A TUBB3 TUBB6 TUBG1 TUBGCP2 TUT4 TXNL1 TYRO3 U2AF1 U2AF2 UBA2 UBC UBE2C UBE2I UBE2N UBE2Z UBE3C UBE4B UBN2 UBP1 UBQLN1 UBR4 UBTF UCHL1 UCHL5 UFD1 UHRF1 UIMC1 UMPS UNC45A UPF1 UQCRB UQCRC1 UQCRC2 UQCRFS1 UQCRQ URB1 USP2 USP21 USP48 USP7 USP8 UTP14A UTP15 UTP18 UTP20 UTP3 UTP6 VAPB VCP VCPIP1 VDAC1 VDAC2 VEZF1 VIM VPS18 VPS25 VPS35 VPS36 VPS45 VPS72 VRK1 WAC WAPL WDR12 WDR18 WDR3 WDR33 WDR35 WDR43 WDR5 WDR75 WDR82 WIZ WNT1 WNT3 WNT3A WNT5A WNT7A WNT8A WRNIP1 WTAP WWP2 WWTR1 XAB2 XIAP XPO1 XPO4 XPO5 XPO7 XPOT XRCC1 XRCC5 XRCC6 XRN2 YAF2 YAP1 YBX1 YBX2 YEATS2 YEATS4 YES1 YLPM1 YWHAB YWHAE YWHAZ YY1 ZAP70 ZBTB10 ZBTB11 ZBTB16 ZBTB2 ZBTB33 ZBTB34 ZBTB43 ZC3HAV1 ZCCHC8 ZFHX3 ZFP42 ZFP91 ZFPM1 ZFR ZIC2 ZIC3 ZMYM2 ZNF148 ZNF219 ZNF292 ZNF638 ZSCAN10 ZW10

Column: pone.0130743.s008.xls-Top_25-Unnamed_3
Genes (1616): AATF ABCF1 ABL1 ABRAXAS2 ACIN1 ACLY ACTB ACTL6A ACTL6B ACTN1 ACTN4 ADAR ADD1 ADD3 ADNP ADRM1 AEBP2 AFDN AGO2 AGPAT5 AHCTF1 AHR AIFM1 AIMP1 AIMP2 AKAP8 AKT1 ALX4 ALYREF AMFR ANAPC1 ANAPC4 ANAPC5 ANAPC7 ANKRD17 ANKRD37 ANKRD7 ANLN ANP32B ANP32E ANXA5 ANXA7 APBB2 APC APEX1 APLF APLP2 APPL1 APRT AQP1 AQR AR ARFGAP2 ARHGAP35 ARID1A ARID1B ARID3B ARID5B ARL2 ASCC3 ASCL1 ASCL3 ASF1A ASH1L ASH2L ASXL1 ATAD2 ATAD5 ATF2 ATF3 ATF4 ATF7IP ATM ATP6V0A1 ATR ATRX ATXN2 ATXN2L ATXN3 AURKA AURKB AXIN1 AXIN2 BACH1 BAG1 BAP1 BARX2 BAX BAZ1A BAZ1B BCAS2 BCL10 BCL11B BCL2 BCL3 BCL6 BCL9 BCL9L BCLAF1 BCOR BECN1 BIRC3 BMAL1 BMI1 BMP2K BNC2 BOP1 BPTF BRAF BRCA1 BRCA2 BRD3 BRD4 BRD7 BRD8 BRMS1 BRWD1 BTBD10 BTF3 BTRC BUB1 BUB1B BUB3 BYSL C1QBP CABIN1 CACNA1C CACYBP CAD CALR CAMK1 CAMK2D CAND1 CAND2 CAPN2 CARM1 CASP12 CASP3 CASP8 CASP9 CAVIN1 CBFA2T3 CBL CBLB CBR1 CBX1 CBX2 CBX4 CBX5 CBX6 CBX7 CBX8 CBY1 CCAR1 CCNA1 CCNA2 CCNB1 CCNC CCND1 CCND2 CCND3 CCNE1 CCNG1 CCNT1 CCT2 CCT4 CCT5 CD2AP CD2BP2 CDC16 CDC23 CDC27 CDC34 CDC40 CDC5L CDC6 CDC7 CDCA5 CDCA7L CDCA8 CDK4 CDK6 CDK8 CDK9 CDKN1A CDKN1B CDX2 CEBPA CEBPB CEBPZ CENPB CENPQ CENPV CEP152 CEP290 CEP97 CERS2 CETN2 CFL1 CHCHD3 CHD1 CHD1L CHD3 CHD4 CHD5 CHD7 CHD8 CHEK2 CHMP1A CHUK CIITA CIRSR CITED2 CITED4 CLIC1 CLK3 CLOCK CLP1 CLPX CMAS CNOT3 COIL COPG1 COPS2 COPS3 COPS4 COPS5 COPS6 COPS7B COPS8 CORO2A COTL1 CPNE1 CPSF1 CPSF2 CPSF3 CPSF6 CREB1 CREB3L4 CREBBP CRNKL1 CRY1 CRY2 CSE1L CSNK1A1 CSNK1D CSNK1E CSNK2A1 CSNK2A2 CSNK2B CSRP1 CSRP2 CSTF3 CTBP1 CTBP2 CTCF CTNNB1 CTNNBIP1 CTNND1 CTR9 CUL3 CUL4B CUL5 CUL7 CWC15 CXADR CXXC1 CXXC5 DAB2 DAP3 DAXX DCAF1 DDB1 DDX1 DDX17 DDX18 DDX19A DDX20 DDX21 DDX24 DDX27 DDX28 DDX39A DDX3X DDX3Y DDX4 DDX41 DDX42 DDX47 DDX5 DDX50 DDX51 DDX52 DDX54 DDX56 DFFB DGCR8 DGKZ DHX15 DHX33 DHX36 DHX9 DIDO1 DIMT1 DIS3 DKC1 DLG1 DLX5 DMAP1 DMRT2 DNAJA2 DNAJB1 DNAJB11 DNAJB6 DNAJC1 DNAJC2 DNM2 DNMT1 DNMT3A DNMT3B DNMT3L DNTTIP1 DNTTIP2 DPF2 DPY30 DTL DUSP1 DUSP3 DVL2 DYNLL1 E2F1 E2F2 E2F4 E2F5 E2F6 EBNA1BP2 ECSIT EDC4 EED EEF1A1 EEF1A2 EEF1D EFTUD2 EGFR EGR1 EGR2 EHMT1 EHMT2 EID1 EIF2S1 EIF3A EIF3E EIF3G EIF3K EIF3L EIF4A3 EIF4EBP1 EIF4ENIF1 EIF5A EIF5A2 EIF6 ELAVL1 ELF1 ELF4 ELK1 ELL ELOA ELOB ELOC ELP1 EMD EMG1 EMX1 ENY2 EP300 EP400 EPAS1 EPC1 EPC2 EPM2A EPN1 EPS15L1 ERBB2 ERCC3 ERCC8 ERG ESR1 ESRRA ESRRB ESRRG ETS1 ETS2 ETV3 ETV4 ETV6 EWSR1 EXOSC10 EXOSC4 EXOSC5 EXOSC6 EXOSC7 EYA1 EYA3 EZH1 EZH2 EZR FAF1 FANCD2 FANCI FAS FBL FBXO11 FBXO3 FBXO32 FBXW7 FCF1 FEN1 FERD3L FERMT2 FHL1 FIZ1 FLI1 FLII FLNA FLT1 FLT3 FMR1 FOS FOSB FOXE3 FOXH1 FOXO3 FOXP1 FOXP3 FOXP4 FRG1 FTO FTSJ3 FUBP3 FUS FXR1 FYB1 FYN FZR1 G3BP1 GADD45B GATA1 GATA2 GATA3 GATA4 GATA6 GATAD2A GATAD2B GBP2 GCH1 GEMIN7 GET3 GFI1 GFI1B GHR GLI1 GLI2 GLI3 GMEB2 GMNN GNAI2 GNL2 GNL3 GNL3L GOLGA3 GOLPH3 GPBP1 GPS1 GPX4 GRB2 GRHL2 GSC GSK3B GSTP1 GTF2B GTF2E1 GTF2E2 GTF2I GTF3C1 GTF3C2 GTF3C5 GTPBP4 H1-1 H1-2 H1-3 H1-4 H2AC20 H2AC21 H2AC25 H2AX H2AZ1 H2BC1 H2BC14 H2BC21 H3-3A HADHA HAND1 HAND2 HCFC1 HDAC1 HDAC10 HDAC2 HDAC3 HDAC5 HDAC6 HDAC7 HDAC9 HDGF HDLBP HEATR1 HELLS HELZ HERC2 HES1 HESX1 HHEX HIF1A HIP1 HIPK2 HIRA HMBS HMG20A HMG20B HMGA2 HMGB1 HMGB2 HMGB3 HNF1A HNF1B HNF4A HNRNPA0 HNRNPA1 HNRNPA2B1 HNRNPAB HNRNPC HNRNPD HNRNPDL HNRNPF HNRNPH1 HNRNPH2 HNRNPK HNRNPL HNRNPLL HNRNPM HNRNPR HNRNPU HNRNPUL1 HNRNPUL2 HOXA1 HOXA2 HOXA9 HOXC12 HOXC4 HOXD13 HP1BP3 HSPA1B HSPA2 HSPA4 HSPA5 HSPA8 HSPA9 HSPB1 HSPH1 HTT HUWE1 IARS1 IBTK ID1 ID2 ID3 IDH3G IFRD1 IGF2BP1 IGF2BP2 IGF2BP3 IGHMBP2 IK IKBKB IKBKG IKZF1 IKZF3 IKZF4 ILF2 ILF3 IMP3 IMP4 IMPA1 IMPDH2 ING3 INO80 INO80E INSR INTS1 INTS10 INTS3 INTS4 INTS6 INTS7 INTS8 INVS IPO4 IPO5 IPO7 IPO8 IPO9 IQGAP1 IRAK1 IRF1 IRF5 IRF7 IRF8 IRS1 ISG20L2 ITCH ITPR1 ITPR3 IVNS1ABP JADE1 JAK2 JARID2 JDP2 JMJD1C JUN JUNB JUP KAT2A KAT2B KAT5 KAT6A KAT8 KDM2B KDM6A KEAP1 KHDRBS1 KIF18B KIF20B KIF23 KIF2C KIF4A KIFAP3 KIT KLF1 KLF10 KLF11 KLF13 KLF2 KLF4 KLF5 KLF6 KMT2A KMT2B KMT2C KNTC1 KPNA1 KPNA3 KPNA4 KPNA6 KPNB1 KRR1 KRT14 KRT18 KRT8 L3MBTL2 LARP7 LAS1L LAT LBR LDB1 LEF1 LEMD3 LEO1 LGALS1 LGALS3 LHX9 LIG1 LIG3 LIN54 LMNA LMNB1 LPXN LRPPRC LRRC59 LSM2 LUC7L LUC7L2 LUC7L3 LYAR LYN MAD1L1 MAD2L1 MAD2L1BP MAD2L2 MAFB MAFK MAGOH MAK16 MAN1A2 MAP2K1 MAP2K2 MAP2K4 MAP2K7 MAP3K2 MAP3K7 MAPK1 MAPK10 MAPK14 MAPK3 MAPK8 MAPK9 MAPKAPK2 MAPT MARK2 MATR3 MAX MBD2 MBD3 MBNL1 MBP MBTD1 MC4R MCL1 MCM10 MCM2 MCM3 MCM4 MCM5 MCM6 MCM7 MDC1 MDH2 MDM2 MDM4 MDN1 MECP2 MED1 MED13 MED13L MED14 MED15 MED16 MED17 MED18 MED19 MED23 MED24 MED25 MED26 MED27 MED29 MED30 MED4 MED6 MED7 MED8 MEF2C MEIS2 MEN1 MGA MGST3 MIB1 MIS12 MITF MIXL1 MKI67 MLF1 MLLT1 MLLT10 MLLT3 MLXIPL MMS19 MNT MORC3 MORF4L1 MPHOSPH10 MRE11 MRTO4 MSH2 MSH3 MSH6 MSL1 MSX1 MSX2 MTA1 MTA2 MTDH MTF2 MTREX MUC1 MUTYH MVP MXD1 MXD4 MYB MYBBP1A MYC MYCBP2 MYCN MYH9 MYO1C MYO6 MYOCD MYOD1 MYOG MYSM1 NAB2 NACA NACC1 NANOG NAP1L1 NAP1L2 NAT10 NBN NCAPD2 NCAPD3 NCAPG2 NCAPH2 NCK1 NCOA1 NCOA2 NCOA3 NCOA5 NCOA6 NCOR1 NCOR2 NDC1 NDC80 NDEL1 NDN NDUFA13 NEDD4 NEIL2 NEK2 NEK9 NEUROG2 NF1 NF2 NFATC1 NFATC2 NFATC2IP NFE2 NFE2L2 NFKB1 NFKB2 NFKBIA NFKBIZ NFRKB NFYA NFYC NGFR NGLY1 NHLRC1 NHP2 NIBAN1 NIFK NIPBL NKRF NKX2-1 NKX2-5 NKX3-2 NME1 NOC3L NOC4L NOL10 NOL11 NOL12 NOL6 NOM1 NONO NOP10 NOP14 NOP2 NOP53 NOP58 NOS1 NOS2 NOSIP NOTCH1 NPLOC4 NPM1 NPM2 NPM3 NR0B1 NR0B2 NR1H3 NR1H4 NR1I2 NR1I3 NR3C1 NR3C2 NR5A1 NR6A1 NRF1 NRIP1 NRM NSD1 NSD2 NSD3 NSFL1C NSUN2 NUB1 NUCLEOLIN NUDC NUFIP2 NUMA1 NUMB NUP107 NUP133 NUP155 NUP160 NUP188 NUP214 NUP50 NUP62 NUP85 NUP88 NUP93 NUP98 NUPR1 NUSAP1 NVL NXF1 NXN NXT1 OAS3 OASL OGT OLA1 OLIG1 OLIG2 OTX2 PABPC1 PABPC4 PAF1 PAFAH1B1 PAK2 PALLD PAPOLB PARD6A PARK7 PARP1 PARP2 PATZ1 PAX3 PAX6 PAX7 PAXIP1 PBRM1 PBX1 PBX4 PCBD1 PCBP1 PCBP2 PCGF1 PCGF2 PCGF3 PCGF5 PCGF6 PCM1 PCNA PDC PDCD11 PDCD4 PDCD6 PDE1A PDE1B PDGFRA PDGFRB PDLIM1 PDS5A PDS5B PDX1 PEG3 PELI1 PELP1 PER1 PER3 PES1 PEX1 PFN1 PGAM2 PGR PHB2 PHC1 PHC2 PHF1 PHF10 PHF12 PHF2 PHF20 PHF21A PHF5A PIAS1 PIAS2 PIAS3 PIAS4 PICALM PIK3C2A PIK3CB PIK3R1 PIN1 PIP4K2C PITX2 PKM PKNOX1 PLCB1 PLEKHO1 PLK1 PLK4 PLRG1 PML PNN PNO1 POGK POGZ POLD1 POLD3 POLH POLI POLK POLR1A POLR1B POLR1E POLR2A POLR2B POLR2C POLR2G POLR2H POLR3F POP1 POU5F1 PPAN PPARA PPARD PPARG PPARGC1A PPHLN1 PPID PPIE PPIG PPIL1 PPIL2 PPP1CA PPP1CB PPP1CC PPP1R10 PPP1R7 PPP1R9B PPP2CA PPP2CB PPP2R5A PPP2R5C PPP3CA PRC1 PRDM16 PRDX1 PRKAA1 PRKACB PRKAG1 PRKCD PRKCI PRKCZ PRKDC PRMT1 PRMT5 PRNP PROP1 PRP4K PRPF19 PRPF31 PRPF6 PRPF8 PRUNE1 PSEN1 PSIP1 PSMA1 PSMA2 PSMA5 PSMA6 PSMA7 PSMB2 PSMB3 PSMB4 PSMB5 PSMB6 PSMC1 PSMC2 PSMC3 PSMC4 PSMC5 PSMC6 PSMD10 PSME3 PSMG2 PSPC1 PTBP1 PTBP2 PTBP3 PTEN PTGES3 PTK2 PTK2B PTPN11 PTPN14 PUF60 PURA PWP1 PWP2 RAB3GAP1 RAC2 RACK1 RAD21 RAD23B RAD50 RAD51 RAE1 RAF1 RAG1 RAI14 RAN RANBP2 RANGAP1 RARA RARS1 RASSF1 RAVER1 RB1 RBAK RBBP4 RBBP7 RBL2 RBM14 RBM15 RBM17 RBM19 RBM28 RBM3 RBM34 RBM39 RBM5 RBM8A RBMX RBMXL2 RCC2 RCL1 RCOR1 RCOR2 RECQL4 REL RELA RELB RERE REST REV1 REXO2 REXO4 RFC1 RFC2 RFC3 RFC4 RFC5 RFX1 RFX4 RGS3 RHEB RHOA RHOC RIF1 RING1 RNF10 RNF11 RNF111 RNF14 RNF2 RNF7 RNPC3 ROCK2 ROGDI RORC RPA1 RPA2 RPA3 RPL10 RPL23 RPL23A RPL3 RPL4 RPL5 RPL6 RPL9 RPLP0 RPN2 RPS10 RPS14 RPS19BP1 RPS24 RPS25 RPS27 RPS3 RPS3A RPS6KA1 RPS6KA3 RPS6KA4 RPS6KA5 RPS6KB1 RPS7 RPS9 RPSA RRM2 RRN3 RRP12 RRP15 RRP1B RRP9 RRS1 RSBN1 RSL1D1 RSRC1 RTN4 RUNX1 RUNX2 RUVBL1 RUVBL2 RXRA RXRB RYBP RYK SAE1 SALL1 SALL2 SALL3 SALL4 SAP130 SAP30 SAP30BP SART1 SASH3 SATB2 SBF1 SCMH1 SCX SEC13 SENP2 SENP3 SERBP1 SERTAD1 SERTAD2 SET SETDB1 SETX SF1 SF3A1 SF3A2 SF3A3 SF3B1 SF3B2 SF3B3 SF3B4 SFN SFPQ SGF29 SGO2 SH3BP4 SHC1 SHH SHOC2 SHPRH SIAH2 SIN3A SIN3B SIRT1 SIRT6 SIRT7 SIX1 SKI SKIC8 SKIL SKP2 SLC25A10 SLC25A22 SLC2A1 SLTM SLU7 SMAD1 SMAD2 SMAD3 SMAD4 SMAD5 SMAD6 SMAD7 SMAD9 SMARCA1 SMARCA2 SMARCA4 SMARCAD1 SMARCB1 SMARCC1 SMARCC2 SMARCD1 SMARCD2 SMARCD3 SMARCE1 SMC1A SMC1B SMC2 SMC3 SMC4 SMC5 SMCHD1 SMN1 SMU1 SMURF1 SMYD1 SMYD2 SMYD3 SNAI1 SNAI2 SNAI3 SNCA SNCAIP SND1 SNRNP200 SNRNP40 SNRNP70 SNRPA SNRPB SNRPD1 SNRPD2 SNRPD3 SNRPF SNRPG SNW1 SNX6 SOCS1 SOD1 SON SORBS1 SOX10 SOX15 SOX2 SOX8 SOX9 SP1 SP110 SP2 SP3 SPAG5 SPI1 SQSTM1 SRC SREBF1 SRF SRP19 SRP68 SRP72 SRRM1 SRRM2 SRRT SRY SS18L1 SSB SSBP3 SSRP1 STAG1 STAG2 STAM2 STAT1 STAT2 STAT3 STAT5A STAT6 STIP1 STK11 STK38 STK4 STON2 STRAP STRBP STUB1 SUB1 SUDS3 SUFU SUMO1 SUMO2 SUMO3 SUPT16H SUPT4H1 SUPT5H SUPT6H SUZ12 SVIL SYF2 SYMPK SYN1 SYNCRIP SYVN1 TAF1 TAF10 TAF15 TAF1B TAF4 TAF6 TAF6L TAF9 TAL1 TARDBP TAX1BP3 TBL1X TBL1XR1 TBL3 TBP TBX1 TBX20 TBX21 TBX3 TBX5 TBX6 TCERG1 TCF12 TCF21 TCF3 TCF4 TCF7L1 TCF7L2 TCOF1 TCP1 TDG TDRD3 TELO2 TENT2 TERT TET1 TET2 TEX10 TFDP1 TFIP11 TGIF1 THOC3 THOC5 THOC6 THRA THRAP3 THRB TIAL1 TIMELESS TIMM50 TIPIN TJP2 TLE1 TLX3 TMF1 TMPO TNFAIP3 TNK2 TNPO1 TNPO3 TOLLIP TOP1 TOP2A TOP2B TOPBP1 TOR1AIP1 TOX2 TOX3 TOX4 TP53 TP53BP1 TPPP TPR TPT1 TPX2 TRAF4 TRAF6 TRERF1 TRIM24 TRIM25 TRIM27 TRIM28 TRIM33 TRIM35 TRIM63 TRIM69 TRIP12 TRIP13 TRIP4 TRPS1 TRRAP TSC22D3 TSEN15 TSG101 TSR1 TTF2 TTN TUBB TUBG1 TUBGCP2 TUT4 TWIST2 TXNL1 U2AF1 U2AF2 UBA2 UBC UBE2C UBE2I UBE2N UBE2Z UBE3A UBE3C UBE4B UBN2 UBP1 UBQLN1 UBR4 UBTF UCHL1 UCHL5 UFD1 UHMK1 UHRF1 UIMC1 UMPS UNC45A UPF1 URB1 USF1 USP16 USP2 USP21 USP48 USP7 USP8 UTP14A UTP15 UTP18 UTP20 UTP3 UTP6 VCP VDR VEZF1 VHL VPS25 VPS36 VPS72 VRK1 VRK3 WAC WAPL WDR12 WDR18 WDR3 WDR33 WDR43 WDR5 WDR75 WDR82 WDTC1 WIZ WRNIP1 WTAP WWP2 WWTR1 XAB2 XIAP XPA XPC XPO1 XPO4 XPO5 XPO7 XPOT XRCC1 XRCC5 XRCC6 XRN2 YAF2 YAP1 YBX1 YBX2 YEATS4 YLPM1 YWHAB YWHAZ YY1 ZBTB10 ZBTB11 ZBTB16 ZBTB2 ZBTB33 ZBTB34 ZBTB43 ZBTB9 ZC3HAV1 ZCCHC8 ZFAND2A ZFHX3 ZFP1 ZFP42 ZFP91 ZFPM1 ZFR ZIC2 ZIC3 ZMYM2 ZNF148 ZNF219 ZNF292 ZNF638 ZSCAN10 ZW10 ZWINT
